Gene lists read by software from the paper's tables and supplementary files (Rummagene). Names were converted to human gene symbols, whatever the organism studied; row order is not kept.

Genes (57): USP48 BRCC3 UCHL5 ZRANB1 YOD1 USP30 USP18 OTUD1 USP31 OTUB1 USP35 OTUD3 USP24 USP34 USP13 USP14 USP11 USP20 USP49 USP19 USP33 USP22 BAP1 USP21 USP44 OTUD4 USP1 COPS5 USP37 USP26 OTUD6B UCHL3 OTUD5 CYLD USP38 USP3 USP8 TNFAIP3 USP15 USP28 OTUB2 USP5 USP12 USP25 COPS6 USP47 UCHL1 USP39 MYSM1 STAMBP USP46 USP42 USP4 USP36 USP16 USP2 USP10
Column: v1.xml-Table_1-DUB

Paper: PMC11349938
